Gene lists read by software from the paper's tables and supplementary files (Rummagene). Names were converted to human gene symbols, whatever the organism studied; row order is not kept.

Genes (6): PXDNL HLA-DQB1 MESP2 HLA-DPB1 PRKG1 MNX1
Column: UEG2-11-784-s001.docx-2-Nearest_Gene; UEG2-11-784-s001.docx-3-Nearest_Gene
Caption: ancestry determined by Principal Component Analysis (PCA); and high genotyping quality metrics (see Supplementary **Methods**)  Supplementary Information S1  Click here for additional data file

Paper: PMC10576603
